Paper: PMC4095699
Source: Rummagene, which extracts columns of genes from supplementary tables. Genes are given as human symbols even where the study used another organism, and not in the table's order.

Column: bcr3653-S3.pdf-1-Gene_name
Caption: Sample Prep Kit and a HiSeq 2000 platform (both from Illumina), respectively. On average, 1**3**  Additional file 3Two tables. Table S8A: deFuse post analysis filtering. Table S8B: Fusion candidates that were common in TopHat-Fusion and deFuse analysis and had been validated by RT-PCR technique  Click here for file
Genes (6): CHD6, DUS1L, MROH1, RERE, ZNF256, ZNF8

Column: bcr3653-S3.pdf-1-Gene_name_1
Genes (6): ACTN4, B4GALNT2, GATA5, GIP, RSPRY1, SKA2

Column: bcr3653.pdf-3-Gene
Genes (20): BBS12, BBS9, CASP8AP2, DNAH9, EIF2B5, FBXO38, FMN2, FOXO3, HSP90B1, IKBKE, PCF11, PIK3CA, PLCL1, PTPN21, SEC63, SPTLC3, ST7L, THSD4, TP53, TRMT5
